Paper: PMC12419142
Source: Rummagene, which extracts columns of genes from supplementary tables. Genes are given as human symbols even where the study used another organism, and not in the table's order.

Column: BMRI-2025-9664238.nxml-Table_1-Gene_human
Genes (15): ACTB ADRB1 BMAL1 CLOCK EGR3 GPR157 NCOA2 NOS2 NR1H3 OPN4 RELB SIAH2 TH ZFHX3 ZPBP2
